Paper: PMC5154379
Gene lists read by software from the paper's tables and supplementary files (Rummagene). Names were converted to human gene symbols, whatever the organism studied; row order is not kept.

Column: v1.xml-Table_1-Target_1
Genes (5): CA9 EDA EGFR FAP VAMP8
